Paper: PMC7823428
Gene lists read by software from the paper's tables and supplementary files (Rummagene). Names were converted to human gene symbols, whatever the organism studied; row order is not kept.

Column: plants-10-00028.nxml--Class
Caption: collected from all available plants. The summery of the rearranged dataset is shown in **Table 2**  Summary of the PlantVillage dataset [14] based on disease nameCD1CD2CD3CD4CD5CD6CD7CD8CD9CD10CD11CD12CD13CD14CD15CD16CD17CD18CD19CD20CD21
Genes (14): ANPEP CD14 CD8A CR2 CD4 FUT4 CD9 CD7 MME CD2 CD5 ITGB2 CD6 CD19
